Paper: PMC4170813
Source: Rummagene, which extracts columns of genes from supplementary tables. Genes are given as human symbols even where the study used another organism, and not in the table's order.

Column: ci500319f.nxml--Unnamed_0
Caption: a broad range of percentile cutoffs has been observed for five targets: ADRB1 and PGH**2**  Performance Statistics for the Benchmarked ScorestargetGRIK1PGH2HMDHMCRFAK1AKT1ADRB1PRGRACETRYB1
Genes (6): ACE ADRB1 AKT1 GRIK1 NR3C2 PTK2
